Source: Rummagene, which extracts columns of genes from supplementary tables. Genes are given as human symbols even where the study used another organism, and not in the table's order.

Genes (1873): AAK1, AASDHPPT, AASS, ABCC4, ABHD18, ABHD2, ABI1, ABLIM1, ACAP2, ACAP3, ACLY, ACO2, ACOT7, ACSBG1, ACSL3, ACSS1, ACSS3, ACTB, ACTG1, ACTN2, ACTR1A, ACTR3B, ACVR2A, ACYP2, ADAM19, ADAM22, ADAMTS6, ADAMTSL3, ADD3, ADGRB1, ADGRB3, ADGRG6, ADGRL2, ADGRL3, ADGRV1, ADM, AFAP1, AFF1, AFF2, AFF3, AFG1L, AGAP1, AGBL4, AGFG1, AGO1, AGO3, AGPAT4, AGTPBP1, AHCYL2, AK4, AKAP12, AKAP13, AKAP6, AKT2, AKT3, ALCAM, ALDH1L1, AMBRA1, AMER2, ANAPC1, ANK2, ANK3, ANKFN1, ANKRD10, ANKRD30BL, ANKS1B, ANLN, ANO6, ANP32B, ANTXR1, ANTXR2, AP1S2, AP2M1, APBB2, APC, APC2, APLP2, APOE, APOLD1, APOO, AQP4, AR, ARAP2, ARHGAP11A, ARHGAP12, ARHGAP17, ARHGAP21, ARHGAP24, ARHGAP31, ARHGAP32, ARHGAP33, ARHGAP42, ARHGAP5, ARHGEF12, ARHGEF26, ARHGEF3, ARHGEF6, ARHGEF7, ARHGEF9, ARID1B, ARID5B, ARK2C, ARL17B, ARMC9, ARMH1, ARPC3, ARPC5, ARPP19, ARX, ASAP1, ASAP2, ASIC1, ASPM, ASRGL1, ASXL3, ATAD2, ATAD5, ATAT1, ATCAY, ATF4, ATP13A4, ATP1A2, ATP1B1, ATP1B2, ATP1B3, ATP2C2, ATP5F1A, ATP5F1B, ATP5F1E, ATP5MC2, ATP5MG, ATP6V0E2, ATP6V1G1, ATP8A1, ATP8A2, ATRNL1, ATXN1, AURKA, AUTS2, AZIN1, B3GLCT, B4GALNT4, BAIAP2L1, BANF1, BASP1, BAZ2B, BBOX1, BBS2, BBS9, BCAN, BCAS3, BCHE, BCL11A, BCL11B, BCL2, BCOR, BCR, BEND7, BEX1, BEX3, BIRC5, BMAL1, BMP2K, BMPR1A, BMPR1B, BMPR2, BNIP3, BOC, BRCA1, BRCA2, BRD2, BRD3, BRD8, BRINP3, BRIP1, BTBD9, BTF3, BTG2, BUB1, BUB1B, BUB3, C10orf90, C12orf57, C14orf132, C1orf159, C1orf198, C21orf58, C8orf34, C9orf72, CA12, CA8, CACNA1A, CACNA1B, CACNA1C, CACNA1E, CACNB2, CACNB4, CACNG8, CADM2, CADPS, CADPS2, CALM1, CALM3, CALN1, CALR, CAMK2B, CAMK2D, CAMK2N1, CAMKMT, CAPRIN1, CARHSP1, CARMIL1, CASK, CAST, CBFB, CBLB, CBX1, CBX3, CCBE1, CCDC112, CCDC146, CCDC150, CCDC175, CCDC18, CCDC200, CCDC3, CCDC80, CCNB1, CCND1, CCND3, CCNF, CCNG2, CCNI, CCSAP, CCSER1, CCT5, CCT6A, CCT7, CD24, CD38, CD44, CD47, CD81, CD82, CD9, CD99, CDC14A, CDC14B, CDC25B, CDC25C, CDC42, CDC42BPA, CDC42EP4, CDCA2, CDCA7, CDCA7L, CDCA8, CDH10, CDH11, CDH12, CDH13, CDH20, CDH23, CDH4, CDHR3, CDIN1, CDK1, CDK14, CDK5R1, CDK6, CDK8, CDKL5, CDON, CDYL, CECR2, CELF5, CELSR1, CEMIP, CEMIP2, CENPE, CENPF, CENPI, CENPK, CENPO, CENPP, CENPU, CENPV, CEP128, CEP135, CEP152, CEP170, CEP83, CEP85, CEP89, CEP97, CERS6, CERT1, CFAP54, CFL1, CFLAR, CGGBP1, CHAF1A, CHCHD2, CHCHD3, CHD3, CHD6, CHD7, CHD9, CHDH, CHEK1, CHEK2, CHIC2, CHKA, CHL1, CHN1, CHRDL1, CHST10, CHST11, CHST7, CHST9, CHSY3, CIP2A, CIT, CKAP2, CKAP2L, CKAP5, CKB, CLASP2, CLIP1, CLIP2, CLMP, CLSTN2, CLTC, CLU, CMYA5, CNIH3, CNKSR2, CNKSR3, CNR1, CNTLN, CNTN1, CNTN3, CNTN4, CNTNAP2, CNTNAP3B, CNTNAP5, COL11A1, COL4A1, COL4A2, COL4A5, COL4A6, COLGALT2, COMMD6, CORO2B, COX4I1, COX6B1, COX7C, COXFA4, CPEB4, CPLX2, CPT1A, CRB2, CREB5, CREM, CRHR2, CRMP1, CRPPA, CRY2, CRYAB, CSDE1, CSGALNACT1, CSMD1, CSMD2, CSMD3, CSPG5, CSRP2, CTBP2, CTCF, CTIF, CTNNA2, CTNNA3, CTNND2, CTTNBP2, CUX2, CXADR, CYB5R3, CYBRD1, CYRIA, D2HGDH, DAAM1, DAAM2, DACH1, DAPK2, DBF4, DBF4B, DBN1, DBX2, DCAF7, DCC, DCLK1, DCLK2, DCX, DDAH2, DDX17, DDX39A, DDX5, DEK, DENND2A, DENND2B, DENND4A, DENND6B, DEPDC1B, DERA, DGKB, DGKG, DGKH, DHFR, DHRS3, DHRSX, DIAPH3, DIP2B, DIP2C, DIRAS2, DISC1, DIXDC1, DKK3, DLG1, DLG2, DLG5, DLGAP1, DLGAP5, DLL3, DMD, DNA2, DNAH11, DNAH14, DNAH7, DNAJA1, DOCK1, DOCK10, DOCK4, DOK5, DOK6, DPF3, DPH6, DPP10, DPP6, DPP8, DPY19L3, DPYSL2, DPYSL3, DPYSL5, DSCAM, DSEL, DST, DSTN, DTL, DTNA, DUSP10, DUSP16, DUSP6, DYNC1H1, DYNC1I1, DYNC1I2, DYNLL1, DYNLRB1, DYNLT1, E2F3, ECE1, ECT2, EDA, EDF1, EEF1A1, EEF1A2, EEF1B2, EEF1D, EEF2, EEPD1, EFCAB11, EFNA5, EFNB2, EFR3B, EGFR, EGR1, EID1, EIF1, EIF1B, EIF2AK3, EIF3F, EIF3L, EIF4A1, EIF4A2, EIF4G2, EIF4G3, ELAVL2, ELAVL3, ELAVL4, ELF1, ELF2, ELL2, ELMO1, ELP4, EMID1, EML1, EML4, EMP2, ENC1, ENO2, ENOSF1, ENOX1, ENTPD1, ENTREP1, EPB41, EPB41L1, EPB41L2, EPB41L3, EPB41L4A, EPHA3, EPHA5, EPHA6, EPHA7, EPHB1, EPHB2, EPM2A, EPN1, EPN2, EPS8, ERBB4, ERC2, ERCC6L2, ERH, ESPL1, ESRRG, ETV1, ETV5, ETV6, EVI5, EVL, EXO1, EXOC6, EXOC6B, EXPH5, EYA2, EZH2, EZR, F2R, FABP5, FABP7, FADS1, FADS2, FAM107A, FAM110B, FAM135B, FAM171A1, FAM171A2, FAM171B, FAM222B, FAM227A, FANCA, FANCD2, FANCI, FARS2, FASN, FAT1, FAT3, FAT4, FAU, FAXDC2, FBLN1, FBN2, FBXL17, FBXL2, FBXL4, FBXO32, FCHSD2, FEZ1, FGD3, FGD4, FGD6, FGF1, FGF12, FGF13, FGF14, FGFR1, FGFR2, FHIT, FHOD3, FKBP8, FLNA, FMNL2, FMNL3, FNBP1L, FNDC3B, FOCAD, FOXG1, FOXJ3, FOXN3, FOXN4, FOXP1, FOXP2, FREM1, FREM2, FRMD3, FRMD4A, FRMD4B, FRMD5, FRMPD4, FRS2, FSCN1, FSD1L, FSTL1, FSTL5, FTCDNL1, FTH1, FTL, FTO, FUS, FYN, FZD8, FZR1, G2E3, GABBR1, GABRB1, GAD1, GALNT10, GALNT16, GALNTL6, GALR1, GAP43, GAPDH, GARNL3, GAS1, GAS2L3, GATM, GBE1, GDI1, GFAP, GFOD2, GINS1, GJA1, GJC1, GLCCI1, GLDC, GLI3, GLIS3, GNA12, GNAI1, GNAO1, GNAS, GNAZ, GNB1, GNB2, GNG2, GNG4, GNG7, GNPTAB, GOLIM4, GPC1, GPC4, GPC5, GPCPD1, GPD2, GPHN, GPI, GPM6A, GPR156, GPR158, GPR161, GPR37L1, GPR39, GPX4, GRAMD1B, GRB10, GRB14, GRIA2, GRIA3, GRIA4, GRID1, GRID2, GRIK1, GRIK2, GRIK4, GRIN2A, GRIN2B, GRK5, GRM7, GSE1, GSG1L, GSTP1, GTSE1, GUK1, GULP1, H1-10, H2AC6, H2AX, H2AZ1, H2AZ2, H3-3B, H4C3, HBA2, HBP1, HDAC2, HDAC9, HDGF, HECW1, HEG1, HELLS, HELZ, HES4, HES6, HHIP, HIBADH, HIBCH, HIF3A, HINT1, HIP1, HIP1R, HIVEP1, HJURP, HLCS, HMGB1, HMGB2, HMGCR, HMGCS1, HMGN1, HMGN2, HMGN3, HNRNPA0, HNRNPA1, HNRNPA2B1, HNRNPA3, HNRNPAB, HNRNPH1, HNRNPH3, HNRNPK, HNRNPR, HNRNPUL1, HOPX, HRH1, HS2ST1, HS3ST4, HS6ST1, HS6ST2, HS6ST3, HSBP1, HSP90AB1, HSP90B1, HSPA13, HSPA4L, HSPA8, HSPH1, HUNK, HYDIN, ID4, IDI1, IDS, IGDCC4, IGF1R, IGF2BP1, IGF2BP2, IGF2BP3, IGFBP5, IGSF21, IGSF3, IGSF9B, IKZF2, IL17D, IL17RB, ILDR2, ILF3, IMMP2L, INCENP, IQCJ-SCHIP1, IQGAP2, IQGAP3, ITCH, ITFG1, ITGA2, ITGA6, ITGA7, ITM2C, ITPKB, ITPR1, ITPR2, IVNS1ABP, JADE1, JAG1, JAK2, JARID2, JMJD1C, JMY, JPH1, JPT1, JUND, KANK1, KANSL1L, KAT2B, KAZN, KBTBD6, KCNB2, KCND2, KCND3, KCNH7, KCNIP1, KCNJ6, KCNK10, KCNMA1, KCNN2, KCNN3, KCNQ3, KCNQ5, KCTD16, KCTD8, KDM3A, KDM4C, KDM7A, KHDRBS1, KHDRBS2, KIAA1549L, KIAA1671, KIAA1958, KIF11, KIF14, KIF15, KIF18A, KIF18B, KIF1A, KIF20B, KIF21A, KIF21B, KIF22, KIF23, KIF24, KIF26B, KIF2C, KIF3A, KIF4A, KIF5A, KIF5C, KIFAP3, KIFC1, KIRREL3, KIZ, KLF12, KLF13, KLF6, KLF7, KLHDC8A, KLHL13, KLHL29, KLHL4, KMT2C, KMT5A, KNL1, KNTC1, KPNA2, KPNB1, KREMEN1, KSR1, L3MBTL4, LAMA1, LAMA3, LARGE1, LBR, LCORL, LDB2, LDHB, LDLR, LDLRAD3, LGI1, LGR4, LGR6, LHFPL3, LHFPL6, LHPP, LHX2, LIMA1, LIMCH1, LIMD1, LIMK2, LINGO1, LIPG, LMNB1, LMNB2, LMO4, LMO7, LPCAT1, LPP, LRBA, LRIG1, LRIG3, LRP1, LRP1B, LRP2BP, LRP4, LRP6, LRP8, LRRC3B, LRRC4C, LRRC7, LRRFIP1, LRRIQ1, LRRN1, LRRTM3, LRRTM4, LSAMP, LTBP1, LTBP4, LUZP2, LYPLAL1, MACO1, MACROD2, MAGED2, MAGI1, MAMDC2, MAML2, MAN2A1, MAP1B, MAP2K5, MAP3K1, MAP4, MAP4K4, MAP6, MAP7, MAPK10, MAPK1IP1L, MAPK8IP1, MAPRE2, MAPT, MARCHF1, MARCHF3, MARCKS, MARCKSL1, MARK3, MAST1, MAT2A, MAZ, MBD3, MBD5, MBNL2, MBOAT2, MCC, MCM10, MCRIP1, MCUB, MDK, MECOM, MEF2C, MEGF11, MEIS1, MEIS2, MELK, MERTK, MEST, METTL15, METTL25, METTL8, MEX3A, MFF, MFGE8, MGA, MGAT4C, MGAT5, MGLL, MICAL3, MID1, MIS18BP1, MKI67, MKLN1, MLLT11, MMD2, MMP2, MMS22L, MN1, MNAT1, MND1, MOB3B, MORF4L1, MORF4L2, MOXD1, MPDZ, MPPED1, MRFAP1, MSI1, MSMO1, MSRA, MT-ATP6, MT-ATP8, MT-CO1, MT-CO2, MT-CO3, MT-CYB, MT-ND1, MT-ND2, MT-ND3, MT-ND4, MT-ND4L, MT-ND5, MT2A, MTCL1, MTHFD1L, MTMR3, MTMR7, MTR, MTSS2, MTURN, MXD1, MXD3, MYL6, MYL6B, MYO10, MYO16, MYO1E, MYO3A, MYO5C, MYO9B, MYT1L, MZT2A, MZT2B, NAALADL2, NACA, NADK2, NAP1L1, NAPEPLD, NAV2, NAV3, NBAS, NBEAL1, NCAM2, NCAPD2, NCAPG, NCAPG2, NCAPH, NCKAP5, NCOA1, NCOR2, NCS1, NDC80, NDE1, NDRG2, NDUFS5, NEBL, NEDD4, NEDD4L, NEGR1, NEIL3, NEK7, NELFB, NELL1, NETO1, NETO2, NEUROD2, NEUROD6, NEXMIF, NF1, NFASC, NFIC, NFIX, NHERF1, NHSL1, NIN, NKAIN1, NKAIN2, NKAIN3, NKD1, NLGN1, NLGN4X, NLGN4Y, NLK, NLRP1, NMNAT2, NMT2, NNAT, NOL4L, NONO, NOP53, NOTCH1, NOTCH3, NOVA1, NPAS2, NPAS3, NR2F1, NR3C1, NR3C2, NRCAM, NREP, NRG1, NRG2, NRG3, NRIP1, NRXN1, NRXN2, NRXN3, NSA2, NSD2, NSF, NSG2, NSMF, NT5DC2, NTM, NTN1, NTN4, NTNG1, NTRK3, NUAK1, NUCKS1, NUCLEOLIN, NUDT3, NUF2, NUP93, NUSAP1, NXN, NXPH1, OIP5, OLA1, OLIG1, OLIG2, OOEP, OPCML, OPHN1, OSBP2, OSBPL10, OSBPL1A, OSBPL3, OSBPL6, P2RX7, P4HA1, PABPC1, PACRG, PAFAH1B2, PAFAH1B3, PAG1, PAK1, PAK3, PAK5, PALM, PANK3, PARD3, PARD3B, PARG, PARK7, PARP1, PARP8, PARPBP, PATJ, PAWR, PAX6, PBK, PBRM1, PBX1, PCBP1, PCCA, PCDH10, PCDH11X, PCDH15, PCDH17, PCDH19, PCDH9, PCLO, PCMT1, PCNX4, PCSK1N, PCSK5, PCSK6, PDE10A, PDE1A, PDE1C, PDE3A, PDE3B, PDE4B, PDE4D, PDE4DIP, PDGFD, PDGFRA, PDGFRB, PDZD2, PDZD4, PDZRN3, PEA15, PEAK1, PEBP1, PEG10, PELI2, PFDN2, PFDN5, PFKFB3, PGAP1, PGCKA1, PGM1, PGM2L1, PHACTR1, PHACTR3, PHF21A, PHIP, PHKB, PHLDA1, PHLDB1, PHLPP1, PHYHIPL, PIAS2, PID1, PIK3C2B, PIK3CA, PIK3R1, PIKFYVE, PKIA, PKM, PKNOX2, PLAGL1, PLCB1, PLCB4, PLCE1, PLCH1, PLD5, PLEC, PLEKHA2, PLEKHA5, PLEKHA6, PLEKHA7, PLEKHG4B, PLEKHH2, PLEKHO1, PLOD2, PLPP3, PLPPR1, PLPPR3, PLPPR4, PLSCR4, PLXDC2, PLXNA2, PLXNA4, PMP22, PNMA1, PODXL2, POLA2, POLD3, POLE, POLH, POLQ, POLR2B, POU3F2, POU3F3, POU6F2, PPA1, PPA2, PPARA, PPARGC1A, PPDPF, PPFIA1, PPFIA2, PPIA, PPM1E, PPM1G, PPM1K, PPP1R12A, PPP1R9A, PPP2R1A, PPP2R2B, PPP2R5A, PRAG1, PRDM16, PRDX1, PRELID2, PREX1, PRICKLE2, PRKAG2, PRKAR2B, PRKCA, PRKD1, PRKG1, PRKN, PRMT1, PROX1, PRR5L, PRTG, PRXL2A, PSAP, PSD2, PSD3, PSIP1, PSMG2, PTAR1, PTCH1, PTCHD1, PTMA, PTMS, PTOV1, PTPN13, PTPN14, PTPN4, PTPN9, PTPRA, PTPRD, PTPRE, PTPRF, PTPRG, PTPRM, PTPRN2, PTPRT, PTPRZ1, PTTG1, PXDC1, QKI, RAB11FIP4, RAB31, RAB3IP, RAB5A, RAB6B, RABGAP1L, RABL6, RACGAP1, RACK1, RAD18, RAD21, RAD51AP1, RAD51B, RAD54L, RAI14, RALGAPA1, RALYL, RAMP1, RAN, RANGAP1, RAPGEF4, RASA3, RASGEF1B, RASSF2, RBFOX1, RBFOX2, RBL1, RBM8A, REEP1, REPS1, RETREG1, REV3L, RFC3, RFTN2, RFWD3, RFX4, RGMA, RGS12, RGS3, RGS6, RGS7, RHOA, RHOBTB3, RHOJ, RHPN1, RIC1, RIMS1, RIMS2, RIN2, RIPOR2, RIT2, RNASEH2B, RND3, RNF13, RNF150, RNF157, RNF216, RNFT2, ROBO1, ROBO2, ROR1, RORA, RORB, RPL10, RPL10A, RPL11, RPL13, RPL13A, RPL14, RPL15, RPL18, RPL19, RPL21, RPL22, RPL23, RPL23A, RPL24, RPL27, RPL27A, RPL28, RPL29, RPL3, RPL30, RPL31, RPL32, RPL34, RPL35, RPL35A, RPL36, RPL36AL, RPL37, RPL37A, RPL38, RPL4, RPL41, RPL5, RPL6, RPL7, RPL7A, RPL7L1, RPL8, RPLP0, RPLP1, RPLP2, RPN2, RPS11, RPS12, RPS13, RPS14, RPS15, RPS16, RPS18, RPS19, RPS2, RPS20, RPS23, RPS24, RPS25, RPS27, RPS27A, RPS29, RPS3, RPS3A, RPS4X, RPS5, RPS6, RPS6KA2, RPS6KA3, RPS7, RPS8, RPS9, RPSA, RRBP1, RREB1, RRM1, RRM2, RTF1, RTKN2, RTN1, RTN4, RUBCNL, RUNX1T1, RYBP, RYR3, SAMD4A, SANBR, SASH1, SATB2, SBF2, SBK1, SCARA3, SCD, SCD5, SCFD2, SCG3, SCLT1, SCN1A, SCN3A, SDC2, SDC3, SDCBP, SEC62, SELENOW, SEMA3A, SEMA3C, SEMA5A, SEMA5B, SEMA6D, SEPHS1, SEPTIN11, SEPTIN3, SERBP1, SERF2, SERINC1, SERINC5, SERPINE2, SERPINH1, SERPINI2, SESN3, SET, SETBP1, SETD5, SEZ6L, SFMBT2, SFRP1, SFRP2, SGCZ, SGIP1, SGK3, SGMS1, SGO1, SGO2, SGTA, SH3D19, SH3GL2, SH3GL3, SH3GLB1, SH3KBP1, SH3PXD2A, SH3PXD2B, SH3RF1, SH3RF3, SHANK2, SHC3, SHISA9, SHROOM3, SHROOM4, SHTN1, SIK3, SIMC1, SIPA1L1, SIPA1L3, SKA2, SKP1, SLA, SLC10A7, SLC15A2, SLC1A2, SLC22A23, SLC24A3, SLC25A18, SLC25A27, SLC25A3, SLC25A6, SLC26A3, SLC2A13, SLC2A3, SLC38A1, SLC38A2, SLC38A6, SLC4A10, SLC4A4, SLC4A8, SLC6A1, SLC6A11, SLC6A9, SLC9A9, SLCO1C1, SLCO3A1, SLCO5A1, SLF1, SLF2, SLIT2, SMARCB1, SMC1A, SMC2, SMC3, SMC4, SMC5, SMOC1, SMS, SNAP23, SNAP91, SNCAIP, SNRNP200, SNRPD1, SNTB1, SNTG1, SOAT1, SOD1, SON, SORBS1, SORBS2, SORL1, SORT1, SOX1, SOX11, SOX12, SOX13, SOX4, SPAG16, SPATA6, SPATS2L, SPC24, SPC25, SPECC1, SPIRE1, SPOCK1, SPON1, SPRED1, SPRED2, SPRY2, SPTAN1, SPTBN2, SQLE, SRCIN1, SREBF1, SREBF2, SRGAP2, SRP14, SRP9, SRRM4, SRSF10, SRSF2, SRSF3, SRSF7, SSB, SSBP3, SSH2, SSR2, SSX2IP, ST3GAL5, ST6GAL2, ST6GALNAC3, ST6GALNAC5, ST8SIA1, ST8SIA2, ST8SIA4, STAC, STARD13, STEAP1B, STIL, STIM2, STK17A, STK3, STK33, STK38L, STK39, STMN1, STMN2, STMN4, STOX1, STOX2, STX6, STXBP1, STXBP6, SUCLG2, SUGP2, SUMF1, SUMO2, SUN2, SUPT3H, SUSD1, SVIL, SWAP70, SYBU, SYN3, SYNDIG1, SYNE2, SYT1, SYT14, SYT17, TAB2, TACC1, TACC2, TACC3, TAFA1, TAFA2, TANC1, TANC2, TAOK3, TBC1D1, TBC1D12, TBC1D16, TBC1D4, TBC1D9, TBCB, TBCD, TCEAL4, TCF12, TCF7L1, TCF7L2, TDRD3, TEAD1, TENM1, TENM2, TENM3, TENM4, TENT2, TFAP2C, TGFB2, THADA, THSD1, THSD7A, TIMP2, TIMP3, TJP1, TLE2, TLE4, TLE5, TLK1, TMA7, TMCC3, TMEFF2, TMEM108, TMEM117, TMEM131, TMEM132A, TMEM132B, TMEM132D, TMEM150C, TMEM158, TMEM163, TMEM255A, TMEM47, TMEM51, TMEM63A, TMPO, TMSB10, TMSB4X, TMTC1, TMTC2, TMTC4, TNIK, TNK2, TNR, TNRC18, TNRC6B, TNRC6C, TNS1, TNS3, TOB2, TOMM20, TOMM7, TOP2A, TOX, TPI1, TPM3, TPT1, TPTEP2-CSNK1E, TPX2, TRAK1, TRAPPC12, TRIB2, TRIM13, TRIM2, TRIM28, TRIM36, TRIM9, TRIO, TRIQK, TRIR, TRMT9B, TRPM3, TRPS1, TSC22D1, TSC22D2, TSPAN12, TSPAN18, TSPAN5, TSPAN9, TTK, TTL, TTLL7, TTYH3, TUBA1A, TUBA1B, TUBB, TUBB2A, TUBB2B, TUBB4B, TUBB6, TULP4, TUSC3, TWSG1, TXNIP, TXNRD1, TYRO3, UACA, UBA52, UBB, UBC, UBE2S, UBR3, UBXN2A, UCHL1, UNC5D, UNC80, UPF3A, UQCC1, UQCR10, UQCRB, USP24, USP6NL, UST, UTRN, VAT1L, VAV3, VCAN, VCL, VCP, VDAC1, VEGFA, VEPH1, VIM, VIPR2, VOPP1, VPS13C, VPS28, VPS35L, VPS54, VPS8, VRK1, VTA1, VWA8, WASF1, WASF3, WDR47, WDR49, WDR62, WDR76, WDR82, WFDC1, WIPF2, WIPF3, WNK2, WNT5B, WSB1, WSCD1, WWC1, WWOX, WWP1, WWTR1, XKR4, XKR6, XRCC2, XRCC6, XRRA1, XYLT1, YAP1, YBX1, YPEL1, YWHAB, YWHAE, YWHAG, YWHAQ, YWHAZ, ZBTB18, ZBTB20, ZBTB7C, ZC2HC1A, ZCCHC24, ZCCHC7, ZDHHC13, ZDHHC21, ZEB1, ZEB2, ZFAND3, ZFAND5, ZFAND6, ZFHX3, ZFHX4, ZFP36L2, ZFP90, ZFPM2, ZFYVE16, ZFYVE9, ZGRF1, ZIC1, ZIC2, ZMAT3, ZNF33B, ZNF367, ZNF385D, ZNF423, ZNF428, ZNF438, ZNF518A, ZNF521, ZNF608, ZNF609, ZNF618, ZNF654, ZNF704, ZNF804A, ZNF827, ZNF83, ZNF90, ZNG1E, ZNRF3
Column: 41467_2022_34975_MOESM6_ESM.xlsx-Fig_2c-Differential_gene_expression_analysis_between_subclustered_germinal_matrix_mIPC_and_gIPC_populations

Paper: PMC9744747 (part 1 of 6)
